Source: Rummagene, which extracts columns of genes from supplementary tables. Genes are given as human symbols even where the study used another organism, and not in the table's order.

Genes (11): BBS9 C12orf57 C2 C3 C4A C5 C6 C7 C9 PLAC8 SUPT20H
Column: fpsyg-13-842397.nxml--Unnamed_0
Caption: items and the overall score were less than 0.60. Meanwhile, the inter-item correlation matrix (**Table 3**)  Inter-item correlation matrix of the ATLG scaleC1C2C3C4C5C6C7C8C9C10C11C12C13C14C15C16C17C18C19C20

Paper: PMC9582245
